Paper: PMC11627398 (part 1 of 4)
Gene lists read by software from the paper's tables and supplementary files (Rummagene). Names were converted to human gene symbols, whatever the organism studied; row order is not kept.

Column: pone.0315219.s003.xlsx-Table_S1-Table_S1_19_cuproptosis-related_genes
Genes (19): NLRP3, LIAS, SLC31A1, MTF1, DBT, FDX1, LIPT2, ATP7B, ATP7A, NFE2L2, PDHB, DLST, CDKN2A, DLAT, DLD, GCSH, GLS, LIPT1, PDHA1

Column: pone.0315219.s005.xlsx-SLC31A1-Table_S3_DEGs_between_high_hub_gene_level_group_and_low_hub_gene_level_group
Genes (1862): NARS1, PHLDA2, ITGAM, NQO2, ARL13B, CRBN, ABHD5, EGLN1, ALAS1, EIF2S3, RPL7L1, CXCR2, FCN1, EIF4H, ART5, SUMF1, TLR1, CWC22, NDUFS5, RTN3, TNFAIP8, PLCL1, LGALS1, TGFBR1, SKAP2, SPIN4, DPYSL2, MFSD1, ENPP4, MMGT1, NSRP1, COP1, GK, AGPS, AGTPBP1, MAP2K6, ADAM9, LYSET, NDUFA8, PRPF38A, SDHAF2, UBA3, AK3, CLEC12A, ZNF304, TAGLN2, SLC11A1, GMCL1, CD300LF, HSDL2, YWHAB, ETFDH, ALPK1, USP48, PIGB, PLAC8, SIGLEC9, DIP2B, MOSPD2, UNC50, NUBP1, RFX2, CTNNB1, ALDOA, LAPTM4A, GALNT3, GCNT1, TBC1D8, SSC5D, EXOC8, SUMO1, CUL3, ZDHHC20, PSMD1, SGMS1, WLS, DDX41, C1orf162, LEPROT, CYBC1, ASPH, GJD4, CTSS, MRPL32, MX2, DNAJC3, TRMT61B, CCNG1, ANTXR2, BLOC1S6, DDX46, CASP3, MSMO1, UBE2D1, PFKFB3, ZBTB11, TMT1B, CEBPA, CSF2RA, CFAP20, CR1, SMIM15, EGFR, ABCB10, DENND5A, LGALS8, RIT1, S100A6, PIP4P2, HADHB, SAXO4, CD1D, CNIH4, COA5, CAPG, SLC25A32, CPT2, SMCO4, RNASE6, ACSL4, FERRY3, NRBF2, GK3, YIPF3, SLC25A40, PRR13, SLFN11, TOMM20, GPN3, MSRA, IL4R, GJA9, DGAT2, STT3B, ACOT13, GBE1, CDK5, GADD45A, CENPC, RBM47, PDHX, RPS6KA1, VNN1, IPO11, NAGK, CAMTA2, AGA, MTF1, PSMB3, PNMA1, SGPP1, ORM1, HMGN2, NEU1, PIN1, TRIM33, OXSR1, ATG16L2, CNIH1, SNX10, GPR137B, WDR47, MCTP1, LEO1, GMFB, YIPF4, PIGA, G6PD, METTL23, C1QA, CMTR2, RAD23B, PPM1B, NMNAT1, KLHL28, SLC40A1, FAR2, RELCH, TM2D3, ANXA3, CHUK, CTBS, TTC8, HAPSTR1, FBXL20, IL1R1, SUCLG2, TSLIG1, ATP6V0B, B3GNT5, RPS27L, ZHX1, MRPL33, FSD1L, MRPL13, NUDT19, DNTTIP1, MYO1F, STING1, BTAF1, TERF1, SIRPA, MBD4, TMEM14C, LRRK2, ZNF438, GLIPR2, MARK3, SIGLEC7, ZNF516, XRN2, AQP9, CEBPD, TIPARP, DRC8, SPAG1, SHOC1, HARS1, BIN2, TBCK, TMEM167A, LRRFIP2, DHX16, GIN1, DEF8, ZNF432, MANBA, CD24, RALA, JAK2, FLOT2, C9orf72, RGL4, TLR2, H2BC12L, COMMD1, PDSS1, SPCS1, PLEKHM3, EMILIN2, RNF139, FCGRT, EDEM2, ETFA, DNASE1L1, EED, ZNF624, HDGFL3, LTB4R, ATP6V1E1, NCKAP1L, TM9SF2, LACTB, FFAR2, RIOK2, PPIP5K2, TBCCD1, DBF4, TTC14, MINPP1, SNX16, CX3CR1, SRP9, EBPL, FCGR3B, CERK, CAT, PLA2G2D, RNF146, PSMC5, PDCD10, GYG1, ENO1, ZNF45, ACOT9, HAS1, EXOC6, SACM1L, SEC23B, STXBP5, ITM2B, RBM22, FBXW2, JAML, JPT1, MITD1, SLFN12, GALNT7, HP, NABP1, GSTK1, MICU1, ADGRE1, WDFY3, WDR82, MICB, SLC49A4, CAPN7, DMTF1, TIPE2, TAF12, VPS54, PTPN18, GOLPH3, ABCA13, ALOX5, LSM5, VSTM1, MGAM, PHYH, ABHD13, JAG1, KPNA2, NDUFA13, FAM220A, TIMP2, PKN2, ZNF559, POLR2K, RCHY1, YTHDF2, COPA, CTSD, HDAC4, INSIG2, TYROBP, KLHL8, ZFP62, TLR5, NUP85, CDA, RWDD4, PTPN12, TM2D1, POLR2G, GOLGA6L1, CCR1, ACAA1, DBI, PDCD6IP, LAMP2, ZFAND1, OAT, NXT2, CLEC4E, TRAM1, SLTM, MEF2A, AGXT2, IL10RB, FGR, RGS2, CLEC4A, PTEN, SNX2, C5AR1, GTF2H2, EPS8, FNDC3B, ZNF367, TSNAX, ARHGAP9, IER5, IFI30, SIRPB2, GIMAP7, C16orf54, ARFIP1, MPLKIP, PROS1, ZNF322, ACOD1, MAN1A1, RAB31, PAXIP1, DCTN4, NEDD4, SNRNP48, ARPC2, SLC25A6, ATP5PF, MLKL, PCNX1, TMEM69, TRIP4, SEMA6C, TECPR2, RMI1, ZNF468, OSBPL11, HDHD2, F5, SPTLC2, RPL3L, CD302, NCK1, HSPBAP1, NDUFB9, ATP13A3, RAB11A, MVB12A, CREB5, TCN1, MCL1, SIGLEC10, DFFB, CEP19, ZMYM1, GPR34, SLC71A2, PCMT1, BMX, GALNT2, TVP23B, RNF138, PELO, INTS12, RRM2B, RPS6KA3, CORO2A, NRDC, ERCC5, NSMF, RBMXL1, RBBP7, MPEG1, SLC9D1, CASP1, IL6R, SLC35E2B, SSR1, PFKFB2, PGK1, VIM, PPP2R3C, KIF11, H2AZ1, SEC24A, POLI, ATP8B4, IGF2BP3, TSPO, CBFA2T3, DBR1, NLRC5, GOLGA6L4, CAPZA2, FAM53C, TMEM41B, NCF2, FMR1, CLPX, VBP1, DDN, TDP2, CORO1C, CMC1, RNF111, NIPSNAP2, PET100, AGO4, C3AR1, GPR160, VPS37B, PSMD6, ENTPD7, FCAR, DCK, RMDN1, GRN, CDK5RAP3, GCA, RPN1, FPR1, SRI, KCTD9, NMI, PCP2, ZNF700, EPS15, APMAP, CYRIA, AKIRIN2, SKA2, TSPYL4, UBE2K, SLK, SELENOS, KYAT3, KIF13A, REV3L, RAB5IF, TMEM260, DENND10, SLC45A4, STK17B, RIN3, CTSG, CDC40, FUNDC1, PSMG1, GPR65, TUBGCP3, AMZ2, FYB1, NKAP, YEATS4, PRPF39, BCLAF3, RAP2C, GNPAT, SLC7A7, METTL25, RNASE2, COLGALT1, TPRKB, DEK, NAMPT, PCNA, RETN, SQOR, IDH1, SLCO4C1, RHOU, ELOC, PIK3AP1, GMFG, C6orf120, CKAP4, LY75, ZYG11B, FRAT2, LRRC47, RP2, RSL24D1, MRPS28, ITGA4, NUP42, LARGE2, APBB1IP, MNDA, ZC3H7A, AP5B1, SAMD8, CYP4F3, CSF3R, STXBP2, SUSD6, SYTL1, NFU1, COXFA4, SH2B3, BBS10, NLRC4, ANAPC4, ZBTB6, EVI2B, PSMD12, TGOLN2, ASNSD1, SOX10, ARHGEF40, RBM7, VAMP7, BMI1, PRKAR1A, FEM1C, PRPF38B, VSIG4, CSGALNACT2, RNF135, GLRX, ITGAV, CXorf38, TMEM50A, MICAL1, IL18, YWHAQ, C16orf89, VRK2, CCR2, MYO5A, AFTPH, EID1, THOC5, DPF2, HCK, MILR1, CCDC69, PSMG2, PYROXD1, ACSL3, NPEPPS, MAPK14, UFD1, FBXO30, AGL, GLIPR1, INTS6L, ENTPD1, ADGRD2, CEP192, CYFIP1, NME6, RNASE3, SLC22A15, ZBTB34, RTCA, EIF4E3, BST1, FSAF1, TMCO6, BLOC1S2, FBN2, BNIP2, PLBD1, SS18L1, CCPG1, SLC35A1, DPH3, TMEM33, C18orf32, MICU2, RNF217, NUMB, GOLGA4, ARL8B, SUCLA2, CST7, PIAS1, MS4A3, IMMT, GPR84, SMS, RAC2, SPRTN, LRPAP1, JDP2, KLK14, ZNF319, LST1, HEATR3, ANKRD6, DRAM1, CDC73, CHMP5, PGM2, HSD17B11, TUBA1A, CIAO2A, NEK7, EFHD2, PGM1, ADAM10, CLIC1, RCSD1, TPK1, C8orf44-SGK3, CORO1A, SLC16A5, FKBP5, PGD, DUSP22, IRS2, MED29, MFN1, RAB33B, SNAP29, RILPL2, LYPLAL1, TTC9C, GSR, GSTO1, TBK1, KIN, SLC25A39, LRG1, SOD3, TCEAL8, GPR27, HEATR5A, UBE2Q2, KLHL12, DENND6A, WIPI1, BAZ1A, EVPL, CPNE3, PSMD7, UQCRC1, MAPRE1, DHRS7, LILRB2, SGK1, DDIAS, LTF, DSN1, MYADM, UBXN2B, TDG, EZH2, MAML1, STX11, APPL2, VNN2, ARMCX3, HENMT1, AHR, EFR3A, SCAF8, NME8, CD55, HIGD1A, ATL3, VPS41, PATE2, MLXIP, ANKRD27, IL13RA1, SPAST, ALPL, KLF10, IL15, ANKRD55, SHCBP1, GTF2B, SYCP2, ABHD17A, MRPL18, MORF4L1, B4GALT5, SLC30A1, COPS5, PPP1R12A, TAF13, ACTR1A, C2CD5, PUDP, SLC36A4, TMEM230, ANXA4, CNPY3, SLC28A3, LSP1, SELENOT, NNAT, TRIQK, GTF3C6, SEC24B, LYZ, DUSP6, DHFR, NDUFA6, ASL, LPGAT1, ZNF600, GET1, C7orf25, FLVCR2, FAM114A2, MED6, EVI2A, HACE1, DSE, NEDD1, ARHGAP18, EIF2B1, PHACTR2, SAMTOR, ZNF140, ADAMTS3, BTBD10, RAB11FIP2, GIMAP2, GALNT4, NT5C2, POC1B, NELFB, C2orf76, PSMA2, ANXA5, FNBP1L, KRCC1, GSKIP, CCZ1B, HNRNPLL, SENP6, APAF1, PPT1, H2AC6, CCDC28A, CUL4B, STAM, RNPEP, CIPC, ENY2, MBOAT2, C1D, ARSB, PRAM1, FBXL5, CAMKK2, SLBP, SORL1, STK3, CBX3, PLXNC1, P2RY13, CPVL, VAMP8, AGTRAP, TAF5, LACTB2, ACP3, LDLRAD3, CHMP2B, PIGH, PILRA, PPP1R21, RALB, ST6GALNAC3, BLTP3B, IPMK, GAB2, XRCC5, YWHAG, NKG7, C8orf76, TFEC, WDR20, USP47, PPP1R15B, SLC35A3, RLIM, FOXN2, IRF2, H1-10, PARK7, ASGR1, CHRND, MAP3K1, LCLAT1, NDUFAB1, GLCE, SLC27A3, C2orf69, MMP8, DDX60L, IRAG2, MRPL3, QPCT, TGFA, SLC38A9, UCHL3, GON7, PIBF1, KLHL5, PHKB, PPP1R3D, GHITM, RFC5, SLC38A2, MS4A4A, VSIR, FAR1, ESRP2, ATRAID, NDUFAF1, ATG5, CPNE2, SLC31A1, SRD5A1, SEC16A, WASHC4, GDI2, MISP, ABCD3, MMP9, CELF2, CUTC, IMPA2, PPP4R1, PCOLCE2, CBX1, TBC1D23, PGS1, NOL7, PPP1CB, SMNDC1, ABHD2, BORCS7, RASSF3, CNTNAP3, ATP6V1A, BTK, SCP2, DCPH1, MGAT4A, AIG1, SENP7, ZCCHC9, DDX59, DLD, GALNT9, GLMP, MFAP3, RER1, SEPHS2, RACGAP1, YIPF1, SMIM3, GOLGA8N, DPEP2, FAS, INTS13, LRRFIP1, SESTD1, CTR9, SUSD1, PICALM, MCMBP, KDM1B, RAB13, MS4A14, ATP6V1C1, MAST3, MTIF2, SRP54, ARG1, LSM6, PYGL, LAMTOR5, NPC2, AZIN1, VPS37A, DNAJC13, CARD6, EMB, ZNF267, FKBP15, PLP2, GPCPD1, PGLYRP1, PSMA7, PSTPIP2, MVP, HEXB, MAN2B2, GPI, CPSF3, YTHDF3, NPTN, NAIP, ARL6IP5, PGAM1, RAF1, SLC9A6, TLR8, NAT1, TOP2B, KCNE1, CBLL1, MRPS35, ATP6V1B2, TIGAR, ATG3, MS4A6A, MKNK1, SWSAP1, KANSL1L, KLHL15, RBPJ, ANKS1A, IRAG1, ACSL1, REEP5, CNEP1R1, METRNL, PROK2, FGD4, SMARCA5, MGST1, RAP1B, HLTF, MAP7D1, MAP3K8, CHMP2A, LAMTOR3, MOB1B, WASHC5, ZYX, DPYD, LCN2, DPY30, EP300, KIFBP, LILRA2, POLR3F, CASP5, TACC3, ITGAE, PIWIL4, CLEC12B, OGFRL1, SHLD2, CPOX, RB1, UBL3, INTS8, SERINC1, HIPK3, IFNGR1, SHKBP1, ANP32E, SLPI, FDPS, IKBIP, EIF3L, STX12, TMEM167B, FAM107B, LNPK, TMX1, CHSY1, TRIM27, ZNF587B, EIF1AX, CRNKL1, APP, ARFGEF1, UMAD1, ITFG1, NAGA, F8, SLU7, MYO18A, ZNF776, SLC38A6, XRN1, PPTC7, ADSL, CHCHD7, ZNF780A, RNF20, KGD4, ZEB2, RAB22A, GGTLC2, BCL6, EAF1, ACAP2, UBE2G1, ICAM3, EEIG2, RNASE4, DENND4A, THAP1, LMO2, NBR1, RNFT1, ARHGEF6, PRDX4, SNX4, SNRPG, MTM1, TRMT1L, TIMP1, GPBP1, CETN3, ZNG1A, ATP6V0E1, CAB39, ADAP2, CENPK, BID, CD46, RAC1, SAMSN1, GNG10, TASL, SP100, KL, DOCK11, SLC2A3, TUBA4A, EDEM3, TRAPPC12, MKKS, CRYZ, REL, MAP3K3, RARRES2, SLC20A1, MIGA1, PDZD8, PRMT3, SNRNP27, UBR7, RAB27A, OFD1, SVIL, SPATA6, UBE4A, PIK3CG, TP53I3, PSAP, ME2, MRPL22, NUDT5, PDK3, EXOSC8, OSTM1, GOLT1B, GALNT14, HAUS3, MAN2B1, HMGXB4, LRRN1, RNF44, SLC12A6, CMTM4, MERTK, STAM2, RNF166, TXN, PRKAA1, KLHL2, LY86, PYCARD, POT1, ICE1, VAMP3, CELA2B, RBIS, TPST2, LXN, SNX14, UBP1, TICAM2, TTC13, SLC2A14, TM6SF1, GNB4, CLK4, THEMIS2, AMMECR1L, CBR4, NUDT21, WDR11, AGFG1, UBLCP1, RRAGD, CD14, CCT7, ELMOD2, FCHO2, IGSF6, HCCS, XPOT, CTSC, RNF13, SMAP2, LY96, CLEC2B, ZNF654, LPXN, MCEE, FAM8A1, CSGALNACT1, SERTAD2, HSBP1, GMPR2, TAX1BP1, SGTB, RB1CC1, GLA, CALML4, HACD4, UBQLN2, KCTD12, CCDC112, TNNI3K, LEMD3, ZNF302, FPGT, CCL25, KREMEN1, LYSMD3, S100A4, LCP1, NICOL1, BRI3BP, ADRB2, PAPSS1, FAM228B, AMD1, MCEMP1, ECHDC3, TET2, SLITRK4, ITPRID2, GRB10, FIG4, CDKN1B, PFN1, SAXO6, SLC25A24, SGMS2, ARL3, CTNNA1, ABHD3, PSMC6, UBR5, CAPN3, NRAS, LYPLA1, ACTN4, METTL9, CASP4, ARMC10, ZNHIT1, LCOR, TOGARAM1, FHIP1B, LAMTOR1, STARD7, THOC2, GNAQ, BPI, RASSF2, FAM217B, KTN1, PSMD14, SMPDL3A, COX8A, SCOC, HLA-DMA, MGRN1, TNFRSF1B, CDC123, SYK, ABHD16B, TM7SF3, CEACAM1, KBTBD11, LMBRD1, PHTF1, MAP3K20, TMEM185B, SERPINB2, MYL12B, HIKESHI, CPD, FBXL4, CTCF, CDK2AP1, PLAGL1, OSBPL9, CDKN2C, UQCRQ, XRCC4, SIPA1L2, TBCA, NHLRC3, FPR2, LRRC57, RNF149, NCF1, HK3, C2orf68, MAFB, SLC31A2, DDOST, DEGS1, SHTN1, KLHL7, ARID4A, GALC, ALCAM, LIG4, LPCAT2, SREK1IP1, TMED2, PRR11, ELOVL1, TEFM, WDR53, PPP3CA, TRAPPC6B, DDX23, SNX30, ARRDC3, PPM1M, RHOT1, BTBD3, PBDC1, RECQL, MOB1A, GNG5, HMGN3, DERA, RWDD3, APPL1, UQCRFS1, PPIL3, FRAT1, ALDH2, SH3BGRL3, ZMPSTE24, APLP2, DARS1, PLEKHF2, PARP4, SLC24A4, HGF, DSC2, HMGB2, SMAP1, CYB5R4, SLC36A1, KCNE3, HAUS1, RIN2, KIAA0232, PSMD13, LASP1, ADA2, PSMA1, PDHA1, TP53BP2, WDFY2, CPPED1, SEC24D, SMIM19, EMC2, DRAM2, FAM194C, RGS19, RFLNB, RPS6KC1, HMG20A, NAA50, MIS12, GABPA, MORC3, TMED10, TST, USP3, WASHC3, IRAK3, IARS2, TNFSF13B, SMIM26, RAD51AP1, GAS7, TMLHE, FES, SUCO, RNF114, DUSP11, IDI1, ZDHHC7, FLVCR1, CD93, PLSCR1, PIGF, ZFAND6, SLC37A3, C1GALT1C1, TLR4, PSTPIP1, ACER3, PPID, CD63, OMA1, BZW1, LILRA3, CYP4F22, PAFAH1B1, SNW1, ADNP, ZBTB41, GMNN, H2AC7, SPTSSA, KIAA0930, STK38L, MRFAP1, GLRX2, SBF2, CD48, MAP3K5, HINT3, NDUFAF7, CNOT6, ATG4C, RUBCNL, EPB41L3, TBXAS1, MTERF3, RNF24, FBXO38, PADI4, BCAT1, SEC23A, SH3BGRL, OSCAR, VOPP1, IQGAP2, DPM1, MAGT1, FCGR3A, CCNH, JKAMP, SLC4A1AP, RGS18, GOLGA7, HYCC2, PPP1CC, IGF2R, HHEX, GASK1B, TYK2, UBXN7, PSMA4, ZDHHC6, ATP6V0D1, UAP1, ASPDH, VPS35, SNX6, EOGT, RNASEL, EBLN2, MACIR, UPP1, PAN3, FCGR1A, UGCG, LCORL, IL1R2, NDUFC2, ARRDC4, CAP1, MMUT, BIRC6, CRIP1, PABPC3, FASTKD1, TRMT6, CKLF, ANXA1, DHX15, HDAC1, HMOX1, TNFSF13, NDUFB5, EAPP, CDK7, ABAT, PDK4, NGLY1, SLC8A1, FUCA2, LILRA6, BCAS2, CRLF3, THYN1, CEACAM8, TMEM170B, PGGT1B, BRI3, RANBP6, GOLGA5, VAMP4, KATNA1, C3, SDHAF3, YIPF5, RTN4, SERP1, GORAB, MTARC1, ORC4, TCIRG1, CSK, C14orf119, FNDC4, MBOAT1, NPL, MTPN, TMED7, TRIM56, RFK, P2RY8, CA4, MSRB3, ORC3, SOS2, ZNF354A, MFSD11, PPIL4, RAB10, OSTF1, DCTN6, PEX11B, DHRS7B, HPSE, ZNF12, CMTM6, ZNF106, PKD2, KBTBD7, AMPD2, ID2, AUH, DLC1, ETNK1, RPRD1A, IL17RA, PTX3, SLC25A43, DCLRE1C, ZNF281, REPS2, PTGER2, PRM2, IMPA1, ABRACL, RAB8B, MYOF, NIBAN1, ABRAXAS1, IFRD1, LAMTOR2, HPGD, PLD1, ATF1, DR1, DPY19L3, MS4A7, N4BP2L2, DACH1, KMT2E, MANSC1, CYYR1, NDUFB3, COMMD2, MTMR6, HAT1, SLC35F5, STX7, MRFAP1L1, HPS5, CPQ, CDC50A, BCL2A1, ALG6, MCTP2, PTAFR, CFP, OTULINL, HIBCH, SLC25A46, ANKRA2, CHCHD1, ANKMY2, DYNLT1, POMP, DMTN, TNFRSF1A, DROSHA, ATP11A, RAP1GAP2, MDH2, OTUD6B, ACADM, MTRES1, ZNF143, CCDC126, HSPA13, GSAP, TGFBI, ZDHHC19, MAP4K3, LDHA, NSUN7, COG5, IRF2BPL, PRMT6, CSTA, WBP1L, C1RL, OLIG1, TMBIM6, CYP1B1, PSMB7, CEACAM21, HAUS4, PROSER1, TMEM128, PTPN6, CCDC43, CCAR1, PPCDC, OR51I1, CHMP4A, SERPINB1, SHOC2, CD164, INTS2, DNAJB9, THUMPD1, NIPSNAP3A, SH3KBP1, ZNF217, H2BC5, STARD3NL, HNRNPH2, TDRD9, VCAN, VPS4B, ENOPH1, SULT1B1, TMEM165, TMEM168, UEVLD, CNTD1, PTTG1IP, LAIR1, SLC22A4, SORT1, ZSCAN29, STEAP4, SIGLEC5, TNFSF10, PELI1, PRP4K, RINT1, TRAPPC11, MINDY2, GAPT, VWA5A, RAB9A, ST3GAL6, DNAJB6, ARHGEF3, TMEM71, ATP2C1, SNAP23, WDSUB1, CHST13, SOAT1, GLTP, CPT1C, ZUP1, IGFBP7, HSPE1-MOB4, NEMF, MGME1, MAPK1, PLA2G4A, TSPAN2, TALDO1, NCF4, ATP10D, THBD, PPCS, SLC71A1, FGL2, ZNF763, UBE2E1, FASTKD3, PRDM5, PDIK1L, IFI35, PIGX, MMADHC, ANLN, CCT6A, FANCL, FNBP1, PPP1R3B, VAV3, ST8SIA4, SH3GLB1, ERLIN1, DPP8, ANKRD28, SCYL3, STX3, NLRP12, CUL2, B3GNT3, SPTLC1, SPCS3, EIF2A, GTF2E1, NFAM1, SYNE3, ADD3, BMAL1, AOAH, ACAD8, SHPRH, ACTL6A, TAF1D, DCAF10, TMEM154, SEC11A, DNAJA2, CALB2, BCAP31, RNF141, RUMY1, SPI1, RAB32, DHX40, VPS26A, PCDHB12, HSPB9, IL18RAP, MACROH2A1, NCEH1, HCLS1, ARPC1B, GNS, PAM, P2RX1, VRK1, CFD, DYNC1LI1, DYSF, FAM76B, MAP2K1, SDHC, PDGFC, PCYT1A, STK26, CD58, TMCC3, INPP1, PAIP1, CLU, SERINC5, COX6C, MAN2A1, HAUS6, GLT8D1, PI4KA, ZNF623, FOLR3, NUP58, RASA1, NFIL3, WBP4, LBR, KLHDC2, ZFYVE26, ERO1A, SLC35A5, NAA20, CAMK1D, NANS, STXBP3, USP4, RNF4, WSB2, ARFGAP3, GALNT1, CENPW, MFAP1, C1QB, ATP5MK, LRIF1, LYSMD2, BSCL2, COMMD8, METTL21A, APOBEC3A, RTRAF, IDS, TDRD7, FAM13B, TOPBP1, RAB1A, CLK1, FAM174A, SMN1, ACTR10, DYNC1I2, EPC2, VAV1, SLIRP, DHX29, MYOZ1, ALYREF, IMPACT, MYD88, C17orf58, BTBD1, ARHGAP26, RC3H1, SPOPL, LILRA1, GNAI3, NFXL1, ERLIN2, PRTN3, GLB1, CD163, EXOC1, C6orf62, ZBED11, GCNA, SCPEP1, SPPL2A, ITGB2, GGH, DIAPH2, LIN7A, C11orf16, SIRT1, TIMMDC1, TOB1, LIN7C, PLXDC2, MED4, CTSA, TM2D2, ZBTB1, S100A12, SMAD1, CHMP3, RFXANK, OPTC, TLR6, MTDH, ADM, HNRNPU, ANKRD13A, VPS25, GYPC, CERT1, TMEM59, HBM, PECAM1, TBC1D2, FBXO33, PRKCD, HMGCR, POLR3GL, ARPC3, SYPL1, FAM20A, ETFRF1, CLN5, BAZ2B, ZNF652, KCTD3, GLT1D1, CMTM2
